Paper: PMC3858488
Source: Rummagene, which extracts columns of genes from supplementary tables. Genes are given as human symbols even where the study used another organism, and not in the table's order.

Column: v1.xml-Table_3-Pain_conditions
Genes (19): P2RX4 TLR9 TLR2 P2RY12 JUN SLC1A3 NFKB1 CCR2 CX3CR1 TLR4 SLC1A2 GRK2 TLR3 CNR2 P2RY6 TRPM2 CCL3 STAT3 P2RX7
